Paper: PMC8519939 (part 2 of 6)
Source: Rummagene, which extracts columns of genes from supplementary tables. Genes are given as human symbols even where the study used another organism, and not in the table's order.

Column: 41525_2021_248_MOESM5_ESM.xlsx-VEGF_A_UP_V1_DN-Gene_name
Caption: sets comprised of up- or down-regulated genes in Cluster 2, Cluster 3, and Cluster **4**  Supplementary Data 4
Genes (191): TRIM25 SCAF11 ANGPT2 DHX29 CCL23 ACADM LRRFIP1 POP5 B4GALT5 TRMU KIF22 CNTFR MKLN1 CKS2 FLT1 ZNF117 DDX21 RGS4 IL33R BUB1B PNO1 NRP1 MBD4 PTPRD BCLAF1 SEL1L SLC7A2 SPAG5 KLF9 ZC3H15 CDC27 CBL TMPO CEP131 MMP14 DLGAP5 SLC4A7 LRP8 ITGA2 MPHOSPH6 RRP12 CENPA AMD1 CTNNAL1 SPTLC2 NCOA3 CDC42EP2 H2BC15 ADAM9 BUB1 TNP1 RGS2 EPM2AIP1 CRYZ CHM CDC45 GATA6 POP1 NOC2L RRS1 RAB3B MRPL19 NDC80 ORC2 DHFR EIF2S3 RDH11 DNAJC13 PTPRE MDN1 NUDT21 CEP170 RIF1 ITGB3 MYO5A BAZ1A MCM4 ZNF253 TGFBI INHBB CDKN3 SACS NBN CCNH XRCC4 ARHGAP29 PCDH7 USP13 GPR37 ASPH SMC4 SKIC3 AMPH TFAM EXO1 AASS PUM3 ACE ATP13A3 PGAP1 MAP1B PNN CYB561D2 TMEM259 UCHL3 MAPK6 BCL10 PPIG BAK1 CCNB2 RASA2 RFC4 TLE3 CCDC86 TRAPPC8 ADTRP CENPE KIF23 SERPINB2 CD8B MT1X BIRC5 CACNA2D1 ATIC PLK4 PHKA1 GPR4 FKBP5 LRRC17 UFL1 RP2 VRK1 HMMR RPGR IL6 MAFK DKK1 AIMP1 PRPF40A RNF6 PAPOLA ATP8B3 TWF1 GABBR2 RRM2 DBF4 SLC30A9 SULT1B1 PSD3 VEGFC TSPAN8 MFAP3 ARMC6 CCNE1 ZNF124 NUP155 IPO5 LMNB1 UGP2 HIRA TTK PLCL1 MACIR RECQL PRKACB NEK7 SETBP1 RGS5 RAP1A CSE1L MMRN1 THOC2 FABP4 KIF11 CEBPZ MEST CCNB1 OSTF1 MAP3K7 MAD2L1 YES1 ROM1 NUP50 NR2F1 STEAP1 PRMT3 UAP1 SAT1 CPA3 AQP8 RND3

Column: 41525_2021_248_MOESM5_ESM.xlsx-KRAS_DF_V1_UP-Ensemble_gene_ID
Caption: sets comprised of up- or down-regulated genes in Cluster 2, Cluster 3, and Cluster **4**  Supplementary Data 4
Genes (189): GK3 PLAT ANPEP CALHM2 ELK3 S100P PPM1D GSTT2 SLC26A2 ANKRD36B ZMYND8 BMPR2 FAM168A SERPINB1 CLPB SLC22A4 PDPN FAR2 CDA SLC2A10 PLIN3 DLGAP5 IL13RA2 IRF9 PID1 COL6A3 IFITM1 MMP1 MTAP IFI27 DDB2 GFPT2 TLR2 MED24 CRYZ FUT8 TBC1D8 CHRNA5 MPI PRSS3 CSF3 PXDN RRAD HSPA2 JAK2 RGS2 ISG20 RETSAT BCL2L1 ARHGEF3 ANKRD46 EHBP1L1 G6PD SRGN CUX2 GCH1 TMEM158 TIMP4 AKAP12 HSD17B2 RIDA ADAM8 CBR4 ALDOC NRP1 KIF3A CUTC CXCL8 EMP3 TP53I3 HS3ST3A1 SPAG4 VEGFC IL33R CDKN2B ZNF654 LOXL2 IFI44L CCL20 PELI1 ASMTL TUBG2 RAC2 SMTN FLRT3 VCAN FKBP1B STEAP1 RPS6KA5 CBLC LGALS3BP SMARCA1 TRPC1 MAP3K6 ING2 PITPNC1 LTBP3 GLRX CXCL1 UBE2W INPP5F CCDC85B DPYD TM4SF1 GALNT6 STN1 CAPRIN2 INHBA LRP8 PLCH2 PLPP2 SMARCD3 CORO1A BBS9 KHDRBS3 SLC4A7 GLMN TMEM135 GLS2 GNG11 BCL6 SRPX PDLIM2 CLDN5 ADGRE5 E2F8 MVP ETNK1 HCLS1 PROCR ALDH1A3 QPRT CCNT2 DLGAP4 SERPINE1 OPLAH FADS2 AKR1C3 CXCL5 AKT3 SCG5 ETFB SMYD3 DKK1 INPP4B BORA PLAU IFI35 STX4 SAP30 GATA6 ALDH7A1 RASIP1 ATP9A DNASE1L1 GNE ASPH REXO5 DPYSL2 DSN1 BMP2 TSPAN5 HERC5 STK4 ACADVL RGS17 PTPRG SPRY2 SCAND1 CPVL KIN BEX4 ABHD10 NAT1 CTNNBL1 SEC24D CXCL3 BMP6 SUGCT IFI44 ANTKMT TMEM160 GREM1 IFIT1 BCL3 TFPI2 AURKB CAT CCNG2

Column: 41525_2021_248_MOESM5_ESM.xlsx-KRAS_DF_V1_UP-Gene_name
Caption: sets comprised of up- or down-regulated genes in Cluster 2, Cluster 3, and Cluster **4**  Supplementary Data 4
Genes (190): TMEM135 ACADVL BORA INPP5F UBE2W HSD17B2 RETSAT ALDOC HS3ST3A1 GNG11 ASMTL ABHD10 TLR2 TBC1D8 SCAND1 CCDC85B SPAG4 ARHGEF3 PDLIM2 RAC2 CDKN2B ELK3 LRP8 AKAP12 CHRNA5 NAT1 GALNT6 CDA AURKB STK4 STN1 TMEM160 SEC24D TP53I3 G6PD IFI44 FUT8 PXDN QPRT RRAD CBR4 ANKRD46 PRSS3 GSTT2 PPM1D CAT JAK2 SMARCD3 PLPP2 IFI27 BBS9 CUTC ETFB CXCL8 ALDH7A1 ALDH1A3 HSPA2 TMEM158 RPS6KA5 ANKRD36B STEAP1 HCLS1 SCG5 SLC22A4 ASPH KIN PTPRG SERPINE1 IRF9 CLPB RIDA IL13RA2 SMTN CXCL3 SMYD3 GREM1 RGS2 TM4SF1 MVP CPVL SRGN GNE CCNT2 ANPEP EHBP1L1 DDB2 ADAM8 CRYZ PDPN KHDRBS3 CLDN5 STX4 FADS2 ISG20 INPP4B ETNK1 MED24 CBLC PLIN3 NRP1 PROCR DPYSL2 MAP3K6 GATA6 KIF3A PITPNC1 LTBP3 CXCL5 BEX4 IFIT1 MTAP LOXL2 GFPT2 PLAT DKK1 BCL2L1 FKBP1B COL6A3 PPP2R3B GLMN PLAU EMP3 TRPC1 BMP2 ING2 INHBA PELI1 CXCL1 TUBG2 FAR2 DSN1 DPYD AKR1C3 ATP9A GLS2 IFI44L DNASE1L1 S100P DLGAP4 DLGAP5 GCH1 CALHM2 RASIP1 RGS17 TIMP4 PLCH2 SERPINB1 PID1 BCL6 IL33R AKT3 TSPAN5 HERC5 IFITM1 SRPX SLC4A7 SMARCA1 BMP6 SLC2A10 VEGFC TFPI2 LGALS3BP FAM168A BCL3 CAPRIN2 ZMYND8 FLRT3 CORO1A SLC26A2 CCL20 OPLAH CCNG2 ADGRE5 E2F8 GLRX ZNF654 SAP30 CSF3 CTNNBL1 BMPR2 SUGCT ANTKMT MMP1 CUX2 MPI IFI35 REXO5 GK3 VCAN SPRY2

Column: 41525_2021_248_MOESM5_ESM.xlsx-NFE2L2_V2-Ensemble_gene_ID
Caption: sets comprised of up- or down-regulated genes in Cluster 2, Cluster 3, and Cluster **4**  Supplementary Data 4
Genes (430): SLC47A1 MDFIC TMEM64 HVCN1 DPPA2 SLC2A9 FTHL17 PEG3 TNIP3 LOXL3 WNT11 TM9SF3 FXYD7 DBF4B ATPAF1 IQGAP2 SF1 ASIP SPART NLN FLT1 BRIP1 GPR32 ACVRL1 TFRC CD101 DHFR TM4SF20 TPPP3 PIR ZNG1F CBS GPT2 AMBP ADRA1A SLC7A11 PARL RFX4 AKR1C4 PNPLA4 SULT1E1 PPAT HYAL4 HECW1 EIF1AX TDO2 CBR1 HLA-DOB ABCB6 IDE CCL17 EFCAB11 ABCC2 FASLG P2RY6 NFE2L2 PPFIA2 ALDH3A2 CNTNAP5 METTL3 CFAP97 TP73 FGF7 IGFBP3 RHOXF2 IDH1 BRINP3 SNTG1 POU3F3 ZSWIM6 AIFM2 TERT GGA2 CPN1 TMEM174 ICMT PTGR1 VTN KPNA5 RRM2 SREBF1 AKR1C3 GCLM TEX19 CAMKK1 HJURP SUB1 IL3RA UBE2D4 OR10H3 PRSS53 GPX2 TF REEP1 SPP1 TYR UBE2N KIAA0319 MED29 MARS1 MCM10 NR1I2 SPN IL17A AXIN2 SHISA2 DBF4 ZC3H12D LRP8 TKT ESR2 OSGIN1 DDC ZNF429 NUTF2 CYP4F11 NSD2 STXBP5L PTPMT1 HAO1 TSKU MYL2 TREX1 CPLX1 NAV2 DNAH8 CYCS PTPRD NCF2 METAP2 ECPAS CAMK1G KIT PCK2 PDE6B UGT1A4 SLC15A1 ASF1A SHMT1 FGA PRG4 PHGDH TET1 PRR5-ARHGAP8 HGD SEMA3G LEF1 HTATIP2 KIAA0040 TRIM29 UGT1A7 CYP4F8 BCAS1 RAB15 ZNF367 NQO1 SMC5 HSPB3 CAMK1 CDH12 ARHGAP28 SMPX MUC5AC CXCL12 MAP2 RAB42 BCAN HPN CEACAM7 ZNF486 NT5DC1 DMD NR0B1 NAP1L1 TNFSF15 EFCAB14 ZNF649 SPACA1 KIF5C SMAD9 TALDO1 CYP4F2 CDC45 AKR1B1 GPNMB SFN MRAP2 CIB4 SYK CYP4F3 DIPK1A CHAC1 CCND3 PA2G4 SLC5A11 DRD5 PRR36 GSR ATP5MC3 FZD7 HIGD1B FAT3 UNKL ELAVL1 RABL3 PPIF ORC1 PSAT1 GPCPD1 CYP8B1 GRPR CIMAP1C ALB CALCA ACTL8 LCN2 XYLB FTH1 F5 GAS2 HRG BCL2L11 FECH EIF2S2 HLA-DOA RET KCNE4 F2RL2 GLA MMP7 TMEM237 SLC48A1 ADAMTS12 USP6 FGG SCGB1D1 MC2R NQO2 NUPR1 RHBDL3 NEIL3 ZNF143 STATH GSTA5 HDAC9 GCLC C11orf52 IMPACT SPTB NUMBL RNF212 STC2 GLP2R GPC1 JDP2 IL18R1 GPR135 RPL22L1 CHRDL2 ABHD4 GNE EMP2 JAKMIP3 NEDD4 REPS2 L1CAM PRSS38 SLCO2B1 PTDSS2 MPP3 SRGN TSPAN7 MOG C1S GOT1L1 NRCAM AKR1B10 BCAT1 CBR3 PHLDB1 KCNQ2 KIAA0232 SLC1A4 CCDC138 SLCO4C1 TNFRSF11B CRTAP ELAPOR1 ECM2 CDKN2B TXNRD1 ALDH3A1 SFTPA1 SPPL2B STYK1 LRPPRC SLC6A6 SMG6 MPPED2 SRI C1orf21 POM121L12 ESCO2 ETNPPL SLC2A4 UGT1A1 DEFB119 AGT ACKR3 B4GALNT1 PPIA LANCL3 OR8H1 HYDIN PANX2 VEGFD PDZK1 SUV39H2 WDHD1 PFN2 ME1 G6PD PLXND1 UGDH ZNG1A ADH6 NRG4 ITGB8 ZNF135 MTHFD2 AKR1B15 ADGRE3 CPXCR1 NDUFC2 ZNF430 GPR174 PATJ UBE2D1 UCHL1 PIP FAM167B FTL ZNF326 SCARA3 OSTF1 SPDYE3 TMEM18 OR56B1 PCSK6 PGD FUT1 MAFG FERMT1 EPHX1 ZNF714 CFI CYP4F12 ST8SIA2 CYLC2 STAT4 VSIG1 MELTF UGT1A9 UGT1A10 PALLD LEP DGKG CPLX2 NINJ2 UBXN10 ENTPD6 GAS7 OR6K2 MGST1 RDM1 TECRL MTBP PRR5 CSTA ASNS GCKR PTPRZ1 DEFB1 UGT1A8 PCSK9 GRM5 HMOX1 SCUBE1 HPDL TPD52L1 UGT1A6 TLR4 RIMKLA HLA-DQB1 ARHGAP8 MACC1 ACP7 TXNRD3 MRO LILRA5 DDX43 ANKS6 SDS VIL1 WDR87 IL10 SIAE SRXN1 RTKN2 FNDC9 OSCAR GCNT3 SQSTM1 SERPINA12 L3HYPDH RESP18 RHEX ZIM2 CKAP4 TRIML2 GSTA2 FGL1 VPREB1 SMIM22 SLF2 HRK AKR1C1 ACOT11 ALDH7A1 MCM3

Column: 41525_2021_248_MOESM5_ESM.xlsx-NFE2L2_V2-Gene_name
Caption: sets comprised of up- or down-regulated genes in Cluster 2, Cluster 3, and Cluster **4**  Supplementary Data 4
Genes (434): DEFB119 PALLD ABCB6 PATJ UGDH GPX2 DRD5 ACKR3 SLC1A4 HJURP RHOXF2 SMIM22 TPD52L1 DIPK1A HSPB3 PA2G4 ZNF714 HYDIN SMG6 JAKMIP3 NINJ2 AKR1B15 PIP TPPP3 ARHGAP28 CDC45 ZC3H12D AKR1B10 ZNG1F JDP2 UGT1A1 ZNF649 SPART TREX1 VEGFD OR10H3 CHRDL2 RESP18 WDHD1 KPNA5 CKAP4 UGT1A10 CRTAP ECPAS CBS F2RL2 UGT1A6 HLA-DQB1 ATPAF1 USP6 TF SPDYE3 CFI NRG4 PPIF PHGDH OSCAR PTPMT1 VSIG1 TECRL UCHL1 AIFM2 LCN2 TET1 KIAA0232 IL10 FGF7 SUB1 AGT GRPR BRIP1 POU3F3 GPR32 FXYD7 PRR5 OR8H1 KCNQ2 LILRA5 ARHGAP8 GPCPD1 NQO1 AMBP PRSS53 CPLX2 SCGB1D1 NR0B1 SLC15A1 MCM10 PTGR1 VPREB1 ALB DEFB1 PGD SFN SLC2A9 SF1 PARL ADAMTS12 SLC48A1 TDO2 UGT1A4 RHEX ZNF326 RPL22L1 SERPINA12 ACOT11 GAS2 CALCA OR56B1 CYP4F12 UGT1A7 FTH1 TLR4 NLN SMPX CYP8B1 FTHL17 TM4SF20 CIMAP1C TKT TFRC NUPR1 MACC1 SFTPA1 SPACA1 FLT1 UGT1A5 ALDH3A1 PFN2 BCL2L11 SEMA3G STXBP5L IGFBP3 MTBP LEP GCLM C11orf52 ATP5MC3 GSR PTPRD ESCO2 HIGD1B CBR1 SPPL2B EPHX1 HYAL4 CAMK1G SNTG1 PRG4 TERT GGA2 GPNMB UGT1A8 MDFIC TEX19 HPDL FGL1 GNE PRSS38 STYK1 ASF1A MTHFD2 DDX43 UBE2N SMAD9 MUC5AC IMPACT DBF4 TSPAN7 SCUBE1 ZNF367 TMEM237 METTL3 POM121L12 MAFG GLA NSD2 UNKL CYP4F8 ZNF143 FASLG GSTA5 ELAVL1 EMP2 RHBDL3 ASNS ICMT AKR1C1 SRXN1 TYR PRR36 VTN KIAA0040 SLCO4C1 CYCS GRM5 PDZK1 GCNT3 BCAN MRO SLCO2B1 RNF212 CAMK1 SQSTM1 GSTA2 LOXL3 OR6K2 GCKR FECH SYK DDC PSAT1 LANCL3 RFX4 SIAE SLC2A4 MPPED2 ECM2 SHMT1 VIL1 F5 CFAP97 KIF5C CBR3 UBXN10 ADRA1A BCAS1 KCNE4 UBE2D1 ESR2 DGKG L3HYPDH TRIM29 TNFRSF11B IL3RA ZNF486 PHLDB1 CD101 AXIN2 CXCL12 TM9SF3 ELAPOR1 RET GAS7 FAT3 FERMT1 REEP1 MED29 PPFIA2 ADGRE3 CPXCR1 TP73 OSGIN1 TALDO1 NAV2 WDR87 GPR174 HDAC9 LRP8 ZNG1A FAM167B ALDH7A1 CPN1 DMD EFCAB14 TRIML2 C1orf21 GCLC KIT MARS1 RABL3 NUTF2 SPTB HAO1 NAP1L1 IL18R1 SHISA2 FNDC9 IQGAP2 XYLB ALDH3A2 METAP2 NQO2 CCND3 ST8SIA2 EFCAB11 NRCAM LRPPRC RTKN2 SRI MCM3 ZNF430 ANKS6 MAP2 IDE ACVRL1 WNT11 FGA CDH12 TMEM18 RAB42 NEIL3 DPPA2 CYP4F3 UGT1A9 RAB15 UBE2D4 AKR1B1 PCK2 NDUFC2 TNIP3 P2RY6 PCSK6 ITGB8 ENTPD6 AKR1C3 GLP2R HRK CSTA GPC1 ETNPPL MYL2 TMEM174 RIMKLA HRG PEG3 C1S ZNF429 ORC1 PPIA CYLC2 ACTL8 HTATIP2 NCF2 SCARA3 CYP4F2 FZD7 SLF2 MELTF CCDC138 AKR1C4 HMOX1 STATH PANX2 NKPD1 STAT4 L1CAM OSTF1 SLC6A6 KIAA0319 B4GALNT1 NT5DC1 GOT1L1 HPN HGD PIR DBF4B CIB4 BCAT1 EIF1AX SLC7A11 TXNRD1 SPN CAMKK1 HVCN1 GPR135 ZIM2 HLA-DOA NEDD4 CEACAM7 PLXND1 RDM1 REPS2 PCSK9 FGG CDKN2B IL17A RRM2 ADH6 SLC47A1 SREBF1 HLA-DOB MMP7 SUV39H2 MPP3 NR1I2 FUT1 SMC5 MC2R DHFR STC2 PPAT ACP7 SLC5A11 FTL CPLX1 G6PD TNFSF15 CCL17 TSKU SDS UGT1A3 SPP1 KRTAP4-1 CHAC1 PTDSS2 DNAH8 ABHD4 MRAP2 MOG ZNF135 PRR5-ARHGAP8 NFE2L2 BRINP3 EIF2S2 ZSWIM6 ABCC2 PNPLA4 SRGN ME1 HECW1 TMEM64 CNTNAP5 LEF1 ASIP PTPRZ1 PDE6B TXNRD3 GPT2 IDH1 MGST1 NUMBL SULT1E1 CYP4F11

Column: 41525_2021_248_MOESM5_ESM.xlsx-BMI1_DN_MEL18_DN_V1_DN-Ensemble_gene_ID; 41525_2021_248_MOESM5_ESM.xlsx-BMI1_DN_MEL18_DN_V1_DN-Gene_name
Caption: sets comprised of up- or down-regulated genes in Cluster 2, Cluster 3, and Cluster **4**  Supplementary Data 4
Genes (144): DUSP2 A2M IDH1 IRF9 LY6E GPX3 NEFH SECTM1 TRIM2 CNMD SLC4A4 PLGRKT TMEM176B PCP4 BMI1 CA2 KANSL3 SEC31B PCDH8 DPM3 WFDC2 BST2 MIA API5 CYTL1 DLK1 CDH10 MAP7 UNC5C DOK5 SLPI COL14A1 CH25H AQP3 SLC16A4 CREM CXCL14 CFAP20 CTSH HOXC13 TMOD1 PENK ABCA4 PDE3A ERCC4 SERPINI1 PRDX2 UBE2L6 GNPTAB PDE7B TSFM PIGN ID4 COL9A3 TMEM176A CLIP3 EHHADH ZNF423 EPYC EPHA4 IFI27 GAS7 VAV3 ESRP1 AK1 SELENOP DDX60 OSBPL10 PDLIM5 ACOX2 STON1 CUX2 LEPR IL1R1 PDE5A LMO3 CCKAR GPR88 MCTS1 RBP4 SOX2 FCGRT GTF2A1L RNF115 TMT1A PEX11A KCNJ16 ETFB ARSD KLHL2 DIRAS3 SMR3B SPINT2 NR2E1 SEMA3E SPINT1 SPAG16 SOCS2 NSF TCEAL2 PDE4B ID2 SCNN1A NMNAT2 EYA4 MTA2 GAS2 PCSK1 APOE CHL1 EVI5 CRLF1 OGDHL DYNLT3 TSPAN1 EDN3 KCNV1 TTC33 PDCD4 PEG3 PPARGC1A IFITM1 DPYD S100A4 C1orf54 FOS ASPHD1 NUDT9 MSRB2 MXRA5 SSPN SAYSD1 TCEA2 GPR137B SLC17A6 ITGA7 EFHD1 PROM1 OLFM4 PNMA8A H2BC21 IFI6 MAOB REEP2

Column: 41525_2021_248_MOESM5_ESM.xlsx-LTE2_UP_V1_UP-Ensemble_gene_ID; 41525_2021_248_MOESM5_ESM.xlsx-LTE2_UP_V1_UP-Gene_name
Caption: sets comprised of up- or down-regulated genes in Cluster 2, Cluster 3, and Cluster **4**  Supplementary Data 4
Genes (187): DHRS7 ADIRF MAOA MEIS2 BACE2 TK1 MRPL13 EPS8L1 PGCKA1 PDE8A PJA2 NUP43 LMO4 VTCN1 PCDH9 PTGER4 ORAI3 TNFRSF11B FA2H QPRT TNS3 EDN1 SERHL2 TNNT1 ANXA6 UROS PPFIA3 GALNT12 PBK SASH1 UBE3B HRAS PHACTR2 PLPP2 CEP76 GOLM1 AKAP12 AOX1 CALML5 EPN3 ASRGL1 POLE2 PNRC1 ASPH RPS6KA5 ACTG2 CREB3L2 PPP1R3C DEGS1 OPN3 FBXL18 GCLM DRAM1 REEP1 C1orf115 SDCBP SOAT1 FERMT2 SERPINA1 CYFIP2 PSTPIP2 SGPP1 MARCKS HYPK TBC1D8 SLC26A2 ALDH4A1 RFTN1 HMGCS2 TFPT SEC23A NUCB2 CGRRF1 SYT17 BNIP3L KATNA1 ALDH3B2 SLC12A2 MYO5A RAB40B SCARA3 GLTP SORD MMP9 SPTLC2 KMO UST LONP2 PLAGL1 MAP3K5 PROS1 RHOQ HMGCS1 CD302 P4HA2 ULBP2 FAM117A SECISBP2L NOVA1 PRKCH DUSP4 CLIC3 ACOX1 CSGALNACT1 RLN2 TST RCAN1 DSC2 TIMM13 SORL1 MBP RAB29 GCNT1 IGFBP5 STAU2 BLTP3B ATP6V0A4 ATP6V1H GGH P2RX4 DPYSL2 EPB41L1 DAB2 PLCB4 ABCG2 ABCC3 B4GALT5 PCP4 SEPTIN10 CXCR4 EFCAB11 MGAT4A FGFR4 APPL2 CCDC170 PRPS1 RAB4A NPC2 LRP8 KIF13B SLC9A6 CHST11 TMC6 PTOV1 PIP SLC2A10 ACOX2 EHF AQP3 PGM1 RMND1 CLMN SOWAHC CEMIP ECI2 KLHDC2 RAB27A PIGH BMP7 QTMAN RIN2 CDKN3 CEACAM6 DIAPH2 NUMB ADORA1 NUDT4 NIPSNAP2 IL1R1 GNA14 ELF5 CYP1B1 UNC13B RRAGD GPX3 ENOSF1 MICAL3 EPAS1 BTG1 ANKMY2 GSTZ1 EHD3 TENT5C HSD17B14 INSIG2 KIN EPHX1

Column: 41525_2021_248_MOESM5_ESM.xlsx-ESC_J1_UP_LATE_V1_UP-Ensemble_gene_ID; 41525_2021_248_MOESM5_ESM.xlsx-ESC_J1_UP_LATE_V1_UP-Gene_name
Caption: sets comprised of up- or down-regulated genes in Cluster 2, Cluster 3, and Cluster **4**  Supplementary Data 4
Genes (184): MYO7A SELENON GPX3 ENPP5 SHROOM3 FOXQ1 AMOT IGF2 PARM1 APOC2 HMGA2 OCLN ID2 PTH1R PDIA5 TNFRSF12A P2RX4 CHST15 SOX17 SEL1L3 ZFPM1 TCN2 TTR LOXL2 DAZL CITED1 CLDN7 PLA2G12B TMPRSS2 BICC1 MYL3 SRGN COL4A1 LMO7 PEG3 TFF3 HKDC1 MTTP APP S100A1 GGTA1 SPP2 LGMN DSP ESX1 APOM GADD45B UNC5B RAB6B EFNA1 APOA1 RAMP2 CIDEB FXYD3 TAX1BP3 ADAM10 RAB11FIP5 DPP4 FARP1 SPOCK1 SERPINE2 SPINK1 GPC3 HNF4A LXN CD55 GLIPR1 ENPEP MOGAT2 BMP2 CBX4 GKN2 HNF1B C1orf210 TNNT1 MORC4 MYO6 METTL27 ARHGEF28 CDC42EP1 CAPN6 RNF130 LMBRD1 HLA-DRB5 SELENOP SOAT2 CCN2 NRK FUT8 GNG12 GYG1 GKN1 DLK1 NAGA CTSC ANKRD1 PARVA DRAM1 FRZB ZDHHC9 RETREG1 RNF128 TFEC SESN3 CHRNB1 GATA4 FHL2 TDRD7 SLCO2A1 B4GALNT2 DAB2 GSN PDGFRA PRICKLE1 BGN FGF5 S100G HTRA1 P4HA2 TUFT1 COL2A1 PHLDA1 HS3ST1 ABHD5 LGALS2 VIL1 WLS P4HA1 RAB33B F3 AFP IGFBP4 SLC40A1 PCDH1 SNAI1 PODXL PRXL2A DENND2B FOXA2 TEX101 CUBN TPCN1 PCBD1 PGA5 CRYAB APOA2 CTSH FGB MYO5B VAMP8 LPAR3 LAMA1 APOB GRINA TMED3 COL4A2 TGFBR3 GPRC5C KLB ARAP2 RGL3 SGCE PRSS12 CYP26A1 ATF3 AMN CA4 RHOU NEU1 TEX264 DBNDD2 SLC39A8 SLC22A23 PLXNB2 CCN1 FLVCR2 CITED2 PTPN21 FST IRS2 RBP4 PRSS8 CRIM1 GATA6

Column: 41525_2021_248_MOESM5_ESM.xlsx-BMI1_DN_MEL18_DN_V1_UP-Ensemble_gene_ID; 41525_2021_248_MOESM5_ESM.xlsx-BMI1_DN_MEL18_DN_V1_UP-Gene_name
Caption: sets comprised of up- or down-regulated genes in Cluster 2, Cluster 3, and Cluster **4**  Supplementary Data 4
Genes (144): TUFT1 HAS2 STX1A PLEKHO1 CCND1 IL1A INHBA ABCA1 P2RX5 CDC42EP2 CSPG4 VEGFA ITGA5 TACR3 PIEZO1 LRRC15 WNT5B VEGFC NRP2 TMEM51 CXCL1 SLC6A9 COL7A1 ASPH APBB2 HTR1D LCP1 MARCHF3 ADRB2 KCNN3 GREM1 VLDLR ARL4A BMAL2 SLC22A4 PLAUR KLF7 GAB2 TRIB3 MAP3K7CL CHST11 KRT75 STC2 ENTREP2 BIRC3 PIK3CG LSAMP CXCL8 INHBE GADD45A C3AR1 KCNN4 TFEC ADAM19 COL16A1 CPA4 MT1F ITGA3 VNN1 ITGB8 TCIM TEK ANXA3 CSF2 PIM1 JAG1 TIMP3 SIK1 NT5E WEE1 TGFB2 FOSL1 TNFSF9 MGLL ABLIM3 NAV2 KMT2A FADS3 OGFRL1 GFPT2 ADGRE5 FAP CSF1 FGF21 ZNF639 FJX1 F3 BST1 ITGB6 ADGB C2CD2 ZC3H12A CDH13 TRIO SLC19A1 ATF3 EDN1 MMP7 ATP13A2 HAPLN1 ZEB2 TNFRSF8 LIF ARL4C CHST3 PODXL ITGA4 C2CD2L SLC1A4 LAMB3 MICALL1 EHD1 PSAT1 NKAIN1 TNIP3 TNFRSF9 TNFAIP6 SLC7A5 ADM GAL BMP5 SCML2 IL7R MICA PLAT CLDN1 KIF21B PMEPA1 NPPB ADAM12 COL13A1 RUSC2 CRISPLD2 DUSP10 GDF5 ADM2 HBEGF PAPPA PDCD1LG2 PAGE1 LHFPL2 TAGLN PTHLH SLC7A11

Column: 41525_2021_248_MOESM5_ESM.xlsx-RAF_UP_V1_UP-Ensemble_gene_ID; 41525_2021_248_MOESM5_ESM.xlsx-RAF_UP_V1_UP-Gene_name
Caption: sets comprised of up- or down-regulated genes in Cluster 2, Cluster 3, and Cluster **4**  Supplementary Data 4
Genes (193): PTGER4 PEG10 TMSB15B FCHSD2 ANKRD6 SYNE2 KLHL7 CAPRIN2 NAV2 CDC42EP3 CYP1B1 MTMR11 ASPH GAREM1 MTMR2 DHRS7 GABBR2 CDK18 NMU DUSP4 GM2A ETV5 SERPINI1 ANGPTL4 CORO1A NR4A3 PKD2 EGFR NFE2L3 TES C1GALT1 SPRR3 MICAL2 B3GNT3 NMT2 PTER RCAN1 PLS3 CD44 GRB10 GNE MAPRE2 SKAP2 SCCPDH MPZL2 XYLT1 LAMC1 BACE2 STS ITGA6 CLMN PTMS NTAN1 GRAMD2B GLRX DBNDD2 RSAD2 BPGM MALT1 KCNN4 PPARG SOCS2 HEG1 VTCN1 RNF144A NPC2 TSPAN12 VGLL1 SCG2 ACOX1 TUBB2A TBC1D8 SLC31A2 KLF6 TEAD1 LAIR2 GATA2 UPK2 CAPN6 HSPA2 S100A9 RASL11B OSBPL1A HERC5 FBXO3 HSD17B11 ARHGAP26 NPL ACSL4 TBC1D2 VTN SEPTIN10 P3H2 RRAS2 ACYP1 CEBPD NUAK1 GNAI1 KAT2B PYGL S100A8 LRP5 TCIM ABCC4 GALNT12 MAP3K5 OPTN OPN3 PXDC1 CRISPLD2 MICU1 CSGALNACT1 FGF1 CCR1 HPGD UPP1 MYCL CGA QPCT GCLM FZD5 PSMB10 FYN ALAS1 TNFAIP8 NMI SAT1 ALPP TFPI2 SEPTIN6 PHYH SMAGP ITGB6 CAMK2N1 ERAP1 PSMB9 PARVA JAM2 KCTD12 PGM1 TLE2 FAM13A GPR37 SGCE PRPS1 CERK MSX2 NEDD4 HACD1 CYRIA UGT8 GJA5 BLNK ANKMY2 PDE4D HSD3B1 ARHGEF3 SLC2A6 HBEGF ABCC3 DHTKD1 IMPA2 KHDRBS3 CREB3L2 ZNF331 CAST TNNT1 CLDN1 ABHD6 ME2 CAPN2 AAK1 SDCBP CRIM1 ACSL1 L1CAM NDC80 S100P FERMT2 CABYR SGPP1 ENPEP PRKCH EPAS1 COTL1 SCARA3 TNFRSF21 PER3 DSC2 CEP70 MORC4 TBC1D2B PGCKA1

Column: 41525_2021_248_MOESM5_ESM.xlsx-LTE2_UP_V1_DN-Ensemble_gene_ID; 41525_2021_248_MOESM5_ESM.xlsx-LTE2_UP_V1_DN-Gene_name
Caption: sets comprised of up- or down-regulated genes in Cluster 2, Cluster 3, and Cluster **4**  Supplementary Data 4
Genes (194): N4BP2L2 WIPF1 SVIL LGALS3BP PARP12 RHOBTB3 RRN3 KLF4 ANXA3 IFRD1 TRIM14 GEM ZNF84 NMRK1 ATF3 DNAJB14 MYO10 SATB2 IRF9 NOTCH1 OAS3 FKTN CBLL1 NFIL3 MICB KAZN CAV1 PRSS23 JAK2 PRKAR2B RMC1 ID1 CCN5 UGCG IFI27 POT1 SP100 CALB2 ZNF140 SLC16A1 PTPRK ZNF43 USP18 TAF12 BCL2 AGTR1 GRB10 SAMHD1 SLC24A3 TFPI2 IFI44 HSPA13 H2AC6 NAV2 MOCOS H2AC11 BST2 OAS1 BMERB1 NMI GART NUP160 PHF11 RIF1 CHD1 CSTA MPHOSPH8 DDX60 CA12 PTBP2 ATP8A2 PTGES NCBP1 IFI35 TDRD7 FTO OAS2 NIP7 RFWD3 SLC16A7 ZNF268 STC2 IFIH1 LAMA3 IFIT1 AMIGO2 CHN1 INPP5F PMAIP1 GFRA1 IFIT3 BTG3 CALCR LAMP3 LGALS1 JAG1 CDK8 IFI44L COL9A3 NUP58 ZNF273 JMJD1C PCSK6 ASCL1 MTCL1 XK ARMCX5 RNF6 PLSCR1 NRP1 IFIT5 PEG10 SYTL2 IFI6 TFAP2A PTER TM4SF1 LTN1 EPB41L2 MDK H4C8 SP110 IL24 TSPO IRF7 CEBPG RAB31 DSCAM TAP1 NPY1R MGP GCA PDLIM3 PSAT1 PDZK1 ISG15 ARHGAP12 HES1 USP25 PSPC1 CASP8 HERC5 UBE2L6 DTNA CBFA2T3 EIF2AK2 HERC6 SLC1A1 LPGAT1 CAP2 FHL2 CSTF2T BHLHE41 IGF1R ELOVL2 GREB1 ALG13 NRIP1 CNN2 RIGI NCOR2 DUSP2 LGR4 GTF2I IFITM1 H3C10 CRABP1 PSMB9 SLC7A11 AMMECR1 SAMD9 EGR3 ELF4 ZNF107 H2BC8 SOX3 PLCB1 GPER1 BCL2L11 DLC1 GAL ADD3 PPM1E RPS6KA3 MTMR6 MATN2 SLC6A14 GADD45A ZMYM2 EFEMP1 POLI UTP14A OASL IGSF1

Column: 41525_2021_248_MOESM5_ESM.xlsx-TBK1_DF_DN-Ensemble_gene_ID
Caption: sets comprised of up- or down-regulated genes in Cluster 2, Cluster 3, and Cluster **4**  Supplementary Data 4
Genes (283): SPIN1 KTN1 BMPR2 COL17A1 TAF15 PMEPA1 ELL2 TFAM DNAJB14 PTGES RIF1 MPDZ SUSD6 HNRNPA0 AKAP9 CCNE2 ATP2B1 PCBD1 ODF2 H4C3 GNE BRWD1 TERF2 DICER1 SEC63 TMOD3 SLC26A2 CLOCK RNF5 SIKE1 ZNHIT6 CD2AP RBBP5 YES1 AGFG1 LUC7L3 GOLGA2 UBE2W ARFGEF2 TCAF1 NFYB RFX7 PKP4 RPS6KB1 NAA15 RCC1 GJA1 AFF4 GTPBP8 CLEC16A SEMA3C NME6 PLEKHA2 LMNB1 THOC2 ZNF654 SMAD5 SNX15 DDX60 IL33R ANKRD11 CCND1 ZCCHC10 PMAIP1 ERLIN2 CHMP2B GAS1 PPIG MTA1 FLRT3 DNAJC16 HIPK3 ZZZ3 ATP6V1C1 BCL2L1 GALNT7 OSBPL1A FAM234B CRK ALDH3A1 UBL4A USP22 TSPAN5 IFIT1 APPL1 KLF13 DCP2 UBXN4 ZNF395 YTHDF2 BACH1 IGF2BP3 NEK1 SLC35A5 SLC25A13 LMO4 ATG2B RIOX2 EHF COL4A5 GOLT1B ACAP2 DSN1 EXPH5 PANK3 RSF1 IRF2 SPRY2 ERAP1 ARMC1 BLMH TNRC6B ANKFY1 COL4A1 LETM1 MPHOSPH9 TCOF1 KLF7 INSIG2 CLN5 SCARB1 ADCY6 C5orf22 FNBP1L HMGCS1 MRPS33 GEMIN4 P3H2 CEP83 DNAJC3 BDH1 CDR2 TRIM23 SRPRA SLK PLPBP MBP CDK6 ZNF557 SERPINE2 GNAI3 ESF1 LSM14A FOS HOOK1 MTAP CAMK2N1 SHTN1 TTBK2 RXRA NCOA3 NUP58 PRKD3 PAFAH1B3 IL1RN SMARCA2 RRN3 ADAM10 NAA35 RMND1 TTPAL IMPACT CUL5 SMURF2 AP1AR POLR3B CASP6 STOM KLF5 PCYOX1 DCK NRIP1 KIF14 LIAS MAOA ATP6AP2 COASY NSD3 SLC39A8 H1-2 UFL1 ITCH SNTB2 DKK1 ITGA2 MTR TTI1 DENND1B UGGT1 KATNBL1 ZC2HC1A CXADR H1-4 CBX5 NLK BPHL PLEKHA1 HIPK2 NF1 SMC5 GNPDA1 COL5A2 RSRC1 DSC3 C1D TEAD1 GALNT3 ALDH9A1 COPS4 ZWINT NEK7 MSH2 BNIP2 BPTF SMG1 SLC37A4 KIF3A ANGPTL4 TBK1 THBS1 SEPHS2 CBX6 SOWAHC H1-3 KDM4A SLC22A5 ETNK1 PDGFA DCAF16 GALNT11 PPCS CBFB SCAF11 HMBOX1 KCTD3 LRIG2 HOXA1 RPAP3 OSBPL3 CCNG2 TBC1D10B ITGB6 MYO6 MFSD6 FOXA2 CDCA4 NDUFA13 MTPAP EXOC5 PSMB8 C12orf43 RALA UBXN8 GTF2A1 CAVIN2 SPDL1 RLF RIDA PRKRA PSMB9 MED13L IDE GOLGA4 LIMS1 SLC6A8 RBM4 CCND2 RAI14 AMMECR1 CDC27 NSMAF RFWD3 TLN1 PNISR VRK1 ROCK2 RCBTB1 KPNA6 MIS18BP1 USP46 NIP7 PDHX ZKSCAN1

Column: 41525_2021_248_MOESM5_ESM.xlsx-TBK1_DF_DN-Gene_name
Caption: sets comprised of up- or down-regulated genes in Cluster 2, Cluster 3, and Cluster **4**  Supplementary Data 4
Genes (284): MFSD6 BDH1 TERF2 NRIP1 CLOCK DSN1 KIF3A GNAI3 CDK6 ANKRD11 FNBP1L GOLT1B LMO4 ARMC1 TAF15 GALNT3 SMARCA2 MBP COPS4 ZCCHC10 TFAM PCBD1 MTA1 KATNBL1 ODF2 SPIN1 LRIG2 HMBOX1 SLK SNX15 EXOC5 SLC6A8 MTPAP ZWINT ATP2B1 ELL2 CLN5 GJA1 ANGPTL4 OSBPL1A IMPACT PCYOX1 P3H2 MRPS33 USP22 LUC7L3 SLC37A4 DNAJB14 SLC22A5 POLR3B PDGFA AGFG1 ZNF654 RIOX2 IRF2 SIKE1 RIDA HIPK2 COL5A2 SUSD6 SCARB1 NAA35 ERLIN2 TCAF1 KLF7 NF1 ALDH9A1 ACAP2 MSH2 MIS18BP1 RSF1 GNE THBS1 DSC3 NSMAF RBM4 SMURF2 MTAP HOXA1 DNAJC3 COL17A1 NUP58 THOC2 DCAF16 SEC63 GOLGA2 GTPBP8 CEP83 DENND1B PPIG COL4A1 H1-3 MPHOSPH9 CXADR NSD3 PLEKHA2 TBK1 C12orf43 KDM4A ATG2B ROCK2 AMMECR1 ZC2HC1A CRK TRIM23 ITGA2 HOOK1 PKP4 DCK RRN3 SLC26A2 PSMB9 LETM1 CAVIN2 DDX60 KCTD3 ATP6V1C1 RFX7 ADAM10 SMC5 NME6 PRKRA LIAS NEK1 CDC27 CCND2 IFIT1 SPRY2 CD2AP BCL2L1 LSM14A C5orf22 PMAIP1 OSBPL3 CASP6 SMAD5 BLMH DKK1 H1-4 HMGCS1 KLF13 CHMP2B RXRA SLC39A8 FOXA2 PTGES PNISR RPS6KB1 CCND1 RIF1 SMG1 RFWD3 FOS GOLGA4 ESF1 SRPRA RALA HNRNPA0 CDR2 TTI1 MPDZ ITGB6 LIMS1 NFYB GAS1 MYO6 SLC35A5 COL4A5 SPDL1 PRRC2B IDE SEMA3C RPAP3 ZNF395 CLEC16A MED13L BMPR2 ADCY6 NCOA3 SNTB2 CUL5 PDHX PLEKHA1 IL1RN TCOF1 PMEPA1 TTPAL DICER1 EHF SLC25A13 NAA15 CBX6 FAM234B TTBK2 RCBTB1 AKAP9 MTR USP46 GALNT11 IL33R GTF2A1 PPCS UBXN4 ZNF557 VRK1 RBBP5 PLPBP ZNHIT6 KIF14 NEK7 ITCH TEAD1 LMNB1 RMND1 COASY CBFB UGGT1 GALNT7 ZZZ3 BPHL BNIP2 ARFGEF2 TNRC6B BRWD1 RCC1 GNPDA1 MAOA APPL1 ZKSCAN1 KLF5 YES1 ATP6AP2 SCAF11 AFF4 EXPH5 GEMIN4 RLF STOM UBL4A INSIG2 SERPINE2 BPTF CBX5 ETNK1 RAI14 C1D PSMB8 NLK SEPHS2 ERAP1 CCNG2 CDCA4 SOWAHC DNAJC16 NIP7 FLRT3 RNF5 UFL1 NDUFA13 CCNE2 YTHDF2 PRKD3 RSRC1 H1-2 TLN1 SHTN1 DCP2 IGF2BP3 ANKFY1 PAFAH1B3 ALDH3A1 TMOD3 KTN1 PANK3 BACH1 UBE2W AP1AR HIPK3 KPNA6 TSPAN5 TBC1D10B CAMK2N1 UBXN8 H4C3

Column: 41525_2021_248_MOESM5_ESM.xlsx-SINGH_KRAS_DEPENDENCY_SIGNATURE-Ensemble_gene_ID; 41525_2021_248_MOESM5_ESM.xlsx-SINGH_KRAS_DEPENDENCY_SIGNATURE-Gene_name
Caption: sets comprised of up- or down-regulated genes in Cluster 2, Cluster 3, and Cluster **4**  Supplementary Data 4
Genes (20): SDR16C5 TGFA AMPD3 SH2D3A MST1R ADAM8 CLDN7 LAMA3 AREG LAD1 C6orf141 MAOA SEMA4B C1orf116 TMEM45B FGFBP1 PRSS22 DAPP1 LAMC2 SACK1A

Column: 41525_2021_248_MOESM5_ESM.xlsx-EIF4E_DN-Ensemble_gene_ID; 41525_2021_248_MOESM5_ESM.xlsx-EIF4E_DN-Gene_name
Caption: sets comprised of up- or down-regulated genes in Cluster 2, Cluster 3, and Cluster **4**  Supplementary Data 4
Genes (99): SQOR MMP9 TSPAN6 WASHC5 FHIP2A MYH10 SIK3 PRRC2C PRDX4 LMO7 VPS13C PARP8 TBCK NCOA6 MCPH1 SLC46A3 MRTFB TRIM47 FXR1 DIP2B FRMD4B OGA NEDD4L SAA1 CNKSR3 PLEKHA5 GALNT5 STAT5A ANGPTL4 NCOA7 MIOX SGPP2 SEMA4D FAS TPD52 LOXL1 PRMT9 KLHL21 ITPRIP FNDC3B ALPK1 ADAM9 NKAPL C2CD2 SH3YL1 CLTC ESRP1 SAA4 UPF2 TP53BP2 EPDR1 EP400 LRBA CERT1 DCTN4 TRIP11 NPEPPS CTSC APPBP2 CLINT1 CCDC174 PTGS2 CCAR1 CD55 CASP10 FUCA1 STRBP GATA6 SCAMP1 CWC22 WDFY3 CLDN23 CYP1B1 TP53BP1 RANBP2 IQGAP1 UBA7 FZD3 PDK4 ARID4B IL36G MAP3K5 USP47 PLAU DOCK1 PHIP OFD1 ARHGAP32 TNIP1 SDR16C5 RCBTB2 MYO10 KPNA4 SORT1 SVIL C3 DENND2D PTER SNAPC1

Column: 41525_2021_248_MOESM5_ESM.xlsx-AKT_UP_V1_UP-Ensemble_gene_ID; 41525_2021_248_MOESM5_ESM.xlsx-AKT_UP_V1_UP-Gene_name
Caption: sets comprised of up- or down-regulated genes in Cluster 2, Cluster 3, and Cluster **4**  Supplementary Data 4
Genes (168): ARG1 CAMKK1 PREP CALCB CDKN2B ADORA2B SECTM1 MPZL2 PDGFD SAA4 TMEM40 ABCA7 TACSTD2 RIMKLB CCNG2 KLF6 SFTPD SAA2 VAMP5 COMTD1 KCNE3 ADH4 MYO5B H2BC14 ATF3 RUNDC3A SYT8 CLMN GSDMC PTRH1 PPP1R3F DUSP10 FLT1 KCNQ1 KCNK5 IFIT2 TMCC3 MAL2 CIRSR SYT17 MMP15 PLAGL1 LRG1 H4C9 BID SAA1 PAK1 POLE3 WFDC12 MAN2B2 SGPL1 NIBAN1 DLG4 GTF2IRD1 ADGRG1 BACE2 PTPRJ PARM1 BPGM RHOV SEC14L2 IDI1 ROPN1L GUSB CARD19 RASSF1 PON2 S100A14 TOR3A SPECC1 FAM3B CTRB1 PDK3 SPRR2A GDE1 IFIT1 PLSCR1 HIF3A CD55 ASB11 TJP3 INSIG2 CRLF1 TPRN PLK2 HOXB9 C3orf52 SLC6A6 LGMN SOCS6 NFIL3 P2RX5 DHCR7 HIC2 VAT1 METRNL TMPRSS4 GAK SLC6A14 ANGPTL1 ACOT9 SPHK1 UNC5B UBE2C IL1R1 GPD2 RIPK3 IL38 ALDOC IFIT3 SGSM3 TNFRSF12A TFRC MICU1 FDFT1 PRSS37 HCK LDHC SUCO TRAF4 H4C8 SH3BGRL2 VILL PFKP FXR2 ADAM10 PLAT GOT1 FBXO6 EDN1 PSCA PDZD11 GPX8 SEPTIN9 ERO1A PDK1 TOM1L1 DNAJB13 LSS ST6GALNAC6 PYGL MSMO1 SLC2A1 FABP5 LDLR GIPC1 GDPD2 PACSIN3 TLCD4 SPRR1A TESC DHCR24 CXCL16 TPD52L3 GPX2 UGT8 ANXA13 SLC60A1 PTPN14 CYP51A1 NEU1 JPT1 KRT23 CXCL8 GCH1 PRKCH MGARP NKAIN1

Column: 41525_2021_248_MOESM5_ESM.xlsx-AKT_UP_MTOR_DN_V1_UP-Ensemble_gene_ID; 41525_2021_248_MOESM5_ESM.xlsx-AKT_UP_MTOR_DN_V1_UP-Gene_name
Caption: sets comprised of up- or down-regulated genes in Cluster 2, Cluster 3, and Cluster **4**  Supplementary Data 4
Genes (177): MVP NOL12 PON2 GGA1 CARD19 BACE2 PAK1 HCK KCNH3 JUNB FBXL15 HOXB3 PRSS37 CLMN S100A8 TMPRSS4 VILL FKBP8 SLC6A6 SYT8 DUSP10 ING2 CXCL5 BMP8B GLDC SAA2 ZBTB21 HLA-DQB1 SGPL1 PDZD11 KLF10 TLCD4 SPHK1 GPD2 TPD52L3 TMEM186 TOR3A FBXO6 TGIF1 LAMC2 PACSIN3 SPINK4 KRT23 PLK2 VAMP5 TJP3 DAZL KCNQ1 METRNL KCNK5 NEU1 PSCA PYGL PDK3 CIRSR UBE2R2 HCN2 SOCS6 SUCO WFDC12 HMCES PPP1R3F CXCL1 KLF6 HBEGF TESC SLC39A8 SEC14L2 DUSP8 ARRDC4 GPX8 RIMKLB ADGRG1 VANGL2 GAK DSCAM ILRUN SH3BGRL2 SLC44A1 TMEM40 TPRN RASSF1 ADORA2B CDKN2B RASAL3 FXYD4 CALCB MYO5B EDN1 LGMN EFNB2 ELL ST6GALNAC6 NIBAN1 RUNDC3A SFTPD PLSCR1 DUSP1 SYT17 VAT1 ADAM10 GIPC1 APOC2 PARM1 SAA1 IL1R1 CXCL8 HIF3A ANXA13 NFKB2 RASD1 MICU1 ABCA7 ZNF746 ANGPTL1 RNF41 PDE10A PSMD7 PTPRJ C3orf52 PFDN2 HIC2 TMCC3 CAMKK1 PLAGL1 DHCR24 NIN PON1 A4GALT BCAS2 MAN2B2 CTNS MPP2 MLLT1 LYPD1 GCH1 RBM4 LSS GDPD2 MSR1 CRLF1 RAB3IP BSND MAL2 TACSTD2 CPE GUSB FLT1 TRAF3 H4C8 MGARP MYCN CPNE6 CD55 DHCR7 LRG1 GDE1 ARG1 PLAT H4C9 HOXB5 MPZL2 ALDOC DAGLB SUSD4 TNFRSF12A IFIT1 RNF19B CXCL16 FXR2 ATF3 TTLL1 PTGDR2 GSDMC SPRR2A KCTD9 NFIL3

Column: 41525_2021_248_MOESM5_ESM.xlsx-ESC_V6_5_UP_LATE_V1_UP-Ensemble_gene_ID; 41525_2021_248_MOESM5_ESM.xlsx-ESC_V6_5_UP_LATE_V1_UP-Gene_name
Caption: sets comprised of up- or down-regulated genes in Cluster 2, Cluster 3, and Cluster **4**  Supplementary Data 4
Genes (180): SEL1L3 OCLN CA4 DPP4 SLC27A3 APLNR MTTP ARMH4 PRSS8 TRAPPC6A SH3RF1 BBX NUDT11 PRKACB HEXA OPN3 RETREG1 ANKS1A PODXL RIPK4 ZFPM1 CHST15 ZDHHC9 ARFGAP3 CDH2 PLAGL1 FGFRL1 CLDND1 ARF5 APOA1 PLOD2 TCN2 LPIN2 VAMP8 GATA6 GRIK5 GPC3 VEGFB FGB P4HA1 SMIM14 GATA4 FOXQ1 TRIM43 CAPN6 RAMP2 BAIAP2L1 G6PC3 SLIT3 MFAP2 FGF5 PDLIM3 VIL1 MOGAT2 MICU1 CTDSPL LCP1 KDELR3 SELENON P4HA2 FZD8 LGMN CYBA RBP4 FAM107B RNF130 TNNC1 PTPN13 HNF1B SIX5 RGL3 DAB2 PRICKLE1 WLS MSX2 APOB ARID3B LIMD2 SMPD2 S100G NDRG1 NAGLU KIF21A HEY1 NENF APOC2 SOAT2 IGF2BP2 COL4A1 FRAT2 DCXR NARF IER5 SLC22A23 PJA2 CYP26A1 CUBN PURG PTH1R EGLN3 GSC RAI1 SCCPDH LMBRD1 GRINA SLC39A8 STX7 UNC5B TTR RNF128 RECK PLXNB2 PCMTD2 SOX17 H1-0 POSTN BMP2 CCNG2 MYO6 FXYD2 SAMD8 RASAL2 MYLIP GPX3 TSPAN7 CTSH EVX1 FARP1 SELENOP SRGN SATB1 LOXL2 SPOCK2 EFNA1 CD55 FOXA2 PITX2 FZD2 BPNT2 KIAA0930 PARM1 CITED1 COL2A1 AFP POPDC1 TNNT2 APP GPRC5C SIL1 TMEM98 LHX1 HPN PDZRN3 NRK FGF8 PRSS12 DKK1 PRXL2A PKDCC RHOU GATAD2B CMTM8 OTX2 MOSPD1 FBXL20 SGCE GYG1 SPP2 EOMES STX2 COL4A2 TMPRSS2 MYL3 AMOT GAS1 ARHGEF16 APOM FRZB FOXA1 MACROD1

Column: 41525_2021_248_MOESM5_ESM.xlsx-SIRNA_EIF4GI_UP-Ensemble_gene_ID; 41525_2021_248_MOESM5_ESM.xlsx-SIRNA_EIF4GI_UP-Gene_name
Caption: sets comprised of up- or down-regulated genes in Cluster 2, Cluster 3, and Cluster **4**  Supplementary Data 4
Genes (94): EID1 CSE1L S100A14 ASAH1 LETMD1 NCAPD2 HSPD1 DAG1 PSAP CAMLG PAPSS1 CTSH UBE2E1 GLUD1 FCAR AFG3L2 EIF3K TRAF3IP2 ZFP36L2 PYGL DDX50 LRPAP1 TXNIP NQO1 DDX54 CSDE1 TCF25 MTO1 GIN1 SAA1 ST13 CCN5 GPR15 PTPN13 MRPS30 NSG1 MIA3 DTX4 FRAT2 ASS1 ATP1A1 ECI1 MATR3 TNNT1 ATP5F1A LAP3 FXYD3 EMC9 HADHB CTSC INPP5D SAMM50 CEBPD SPART HTRA2 SUGCT PDHA1 MPV17 TCTN1 SUN2 BTG2 SLC25A3 HSPB1 SLC25A5 XPC INTS13 UQCRC2 CCT4 DRG1 PSME1 PERP MAGEF1 ADSL CPNE1 RMND1 GSS PMPCB SPRR1A ATF3 IGF2R ZBED1 ALDH7A1 THADA SLCO1A2 SPRR1B CORO1B KIF2A NDUFS8 SETDB1 NONO FBXO46 CA2 HLA-B ESYT1

Column: 41525_2021_248_MOESM5_ESM.xlsx-CAHOY_ASTROCYTIC-Ensemble_gene_ID; 41525_2021_248_MOESM5_ESM.xlsx-CAHOY_ASTROCYTIC-Gene_name
Caption: sets comprised of up- or down-regulated genes in Cluster 2, Cluster 3, and Cluster **4**  Supplementary Data 4
Genes (100): KCNJ16 AKT2 CYP7B1 FGD6 IMPA2 PPP1R3D HAPLN1 HEY2 GPR85 FGFR3 RGS20 SLC7A10 ABCB9 NMB THRSP NIPAL3 DIO2 AGT GRHL1 SLC6A11 NRARP PAPSS2 STK38L VEGFA GRIN2C SPIRE1 CHRDL1 DNAI1 TMEM51 NTSR2 VNN1 NCEH1 PAK3 HEPH SEMA3E ATP1A1 RORB AIFM3 MYORG ASNS MERTK CBS TTYH3 LGI4 HACD3 FARS2 GPAM LPGAT1 SLC27A1 RASA2 CORO1C PLA2G3 ELF5 GOT2 ABCD2 BCAT1 FRMD5 BTBD17 CYP4F11 ADCYAP1R1 GABRG1 PLD2 EGFL6 KCTD14 PPARA SLC13A5 PHKG1 SLC7A11 SYPL2 ATP13A4 FAM20A RSPO1 BMPR1B RNF24 TECTB CKAP5 SLC25A34 MFGE8 RARRES1 MYOM3 HSD11B1 ELOVL2 SLC1A2 SCG3 ADORA2B SLC30A10 AQP9 IL17RD RAN COX10 APP SLC46A1 AGPAT4 TTPA PANK1 TNFRSF19 ABHD1 BTG1 COLGALT2 LYRM4
